Paper: PMC6905042
Gene lists read by software from the paper's tables and supplementary files (Rummagene). Names were converted to human gene symbols, whatever the organism studied; row order is not kept.

Column: 13048_2019_Article_596.nxml--Targets
Caption: RNAs in EOC progression through the modulation of the Wnt/β-catenin pathway (summarized in Tables **1**)  Regulation of the Wnt/β-catenin signaling pathway by miRNAs in EOCFOXO1AXIN1, DKK3DKK1MEN1NLKAPC2SFRP1, AXIN2, ICATNDFHL2SOX9CUL4AFOXM1TWIST1WNT1, ADAM17KIAA0101YY1WNT7AMARCH7, ZEB1, ZEB2
Genes (14): NDP, FOXM1, DKK1, NLK, CUL4A, FHL2, MEN1, WNT7A, SOX9, FOXO1, TWIST1, APC2, YY1, PCLAF
